Paper: PMC4937599
Source: Rummagene, which extracts columns of genes from supplementary tables. Genes are given as human symbols even where the study used another organism, and not in the table's order.

Column: 13059_2016_995_MOESM1_ESM.xlsx-Sheet1-Gene_Symbol
Genes (837): MMP9, KLKB1, TNIP1, SDC4, DPP4, JAK1, PLG, BIRC5, ADORA1, CTSS, FGG, CX3CL1, PIK3CA, NOX4, XCR1, PIK3CG, APP, BST2, NR3C1, IFNA10, IRAK2, PRF1, CD28, HAVCR2, FER, MMP7, CASP10, PTGS1, LAIR1, CCR7, LGALS8, IFNA1, FCN3, SH2D1A, ABCG1, ILF3, PLA2G2A, GNLY, IFNL2, MAP2K3, RELB, CXCR2, SPI1, CRH, SERPINA3, TP53, TRIM22, LIF, CAV1, MOG, TRAIP, PRNP, NAIP, HRG, TNFRSF18, PSMA7, THBS1, ABCA1, EPO, TRAF3, ORM1, IL17A, IFNA7, SFTPA2, TNFRSF1B, CD38, REL, SRC, MAP2K2, LY9, MX1, NFKBIB, VAV1, CHGA, HAMP, IL13, IRAK4, SOCS2, NT5E, CD37, IL12RB1, CNTF, MAP2K4, SLAMF8, CIITA, FCER1G, CKLF, AIMP1, TNFSF4, IFI27, AIRE, IL15, SEMA7A, IRF1, PSMA1, SAMHD1, NLRP3, NLRP6, CCL1, MAP3K14, FPR1, CXCL8, MIF, ITGA4, PLAT, CD151, CXCL12, IL17RB, TIAM1, SIGLEC7, LGALS9, LRRK2, IKBKE, C3AR1, ITGB3, C8G, SPHK1, DEFB1, HOXA9, SCARF1, WNT3A, C6, AIM2, SIGLEC8, HMGB1, TLR3, A2M, XBP1, PLAUR, IFNA16, IL33R, C4BPA, GLI1, C5, IFNLR1, IL16, IL31, TNFSF14, COCH, CD40, PLAU, SCARB1, NFATC2, IL18RAP, IL26, MASP1, PSMB8, SLAMF7, IRAK3, ITGA2, SERPING1, C9, F2, TRPV2, CFB, STAT6, CCL21, PTGS2, SIGLEC11, FN1, CD36, CR1, IL6R, KIR3DL2, CD200, CSK, MCL1, IL6ST, CRP, TNFAIP3, TBX21, PTK2B, C1S, C1QTNF3, ULBP1, TREM2, ELANE, ADORA2A, ITGAL, GATA3, PGLYRP2, ACHE, CTNNB1, AHR, CASP8, CCR2, TRAF2, S100A12, CCL13, SPP1, LY75, SARM1, EPOR, CCR3, IL17C, GRK2, KLRC2, SYK, RAC2, LTF, ATM, BLNK, TLR2, VAV3, IFITM1, MAPK9, VTCN1, TACR1, TRAT1, PF4, IFNA6, LILRA4, NLRC4, CXCR4, LYZ, IFNAR1, TIPE2, CLEC4A, PTPRJ, IL3, NINJ1, CD14, TICAM1, RIPK1, MX2, REG3A, LY86, SIGLEC6, F7, TRPM2, CASP6, SMAD7, CCL19, P2RX7, PIK3AP1, TOLLIP, JAK3, KRT16, MAP3K5, HLA-G, IL5, RNASEL, BDKRB1, CALCA, AIF1, CYBA, LITAF, PRKCD, CHUK, SIRPA, NTN1, ABCF1, GNAI3, ADRB2, IRF8, RIPK2, NFKBIE, ETS1, HSP90B1, CSF1, KPNA1, CLEC7A, IRAK1, LGALS1, MARCO, BTK, CEBPD, SIGLEC1, CXCR1, PPIB, PTX3, IL4R, S1PR1, RNASE2, ALOX5AP, CD86, BCL2L1, IRF4, IFI16, ADIPOQ, ADAM17, CCRL2, IL1RAPL1, TREML2, CMKLR1, RETNLB, IFNA4, RAG1, NKIRAS1, MAP3K4, LUM, CXCL2, OLR1, IFNG, CCDC88A, STAT5B, TBK1, SEMA3A, CD81, IFIT1, SERPINB9, CXCL6, CD209, TANK, BIRC3, GBP1, ARF6, IRF5, KLF4, DDIT3, IFIT2, TREM1, NFAT5, SIGLEC9, ATG7, NOX1, IL2RA, IKBKB, HLA-E, F12, SIGLEC10, IFNAR2, FASLG, CD274, CXCL16, TNFRSF6B, LILRA2, ALOX15, BAG4, CCL28, NOTCH1, PPARG, STAT1, TNFSF12, IRF6, PLA2G4A, IDO1, CD300E, TYRO3, TP73, CD5L, CFH, IL17RE, CCL22, MAPK1, PLCG2, MVK, IL20, CSF3R, LGALS3BP, NLRP2, PPARD, HP, PROS1, CYSLTR1, CAMK1D, CYLD, SMAD3, CXCL3, SELP, MAP3K1, CCL24, CEACAM1, PRTN3, TRIM32, OAS2, KLRG1, NFIL3, ATF3, ADA, EGFR, IL22, IL21, IL10, AZU1, IL1A, CCL17, CXCL1, ITGA3, ACE, CFTR, PTAFR, STAT5A, TBXAS1, CD163, NLRX1, CD1D, MST1R, CBL, CCL8, TNC, HSPA1A, IL1R1, HMOX1, PDGFB, TAC1, C4BPB, TRAF5, NFKB1, FCN1, PTPRC, FKBP1A, LBP, TLR7, PTK2, NLRP9, CD47, IFNB1, IFNGR2, PDCD1, IL17B, CTSG, MS4A2, S100A9, CCL25, ANXA1, IRF3, TSLP, IFNA5, GBP2, LTBR, NFKBIA, PREX1, HLA-DQA1, SERPINC1, IFITM2, HLA-DMB, CSF2RB, CD200R1, ERN1, CCR4, CASP3, TNFRSF12A, CXCL5, RARRES2, KLRK1, CLEC5A, F11, ICAM1, SPIB, PROCR, PGLYRP4, TRADD, IFNA8, PML, ITGB7, MFGE8, IL33, SIVA1, PPBP, SFTPD, DEFA4, INPP5D, NOD2, TLR8, CX3CR1, CD63, VDR, IFNA14, IL1B, CCR6, CASP4, GNAI2, IL24, PTPN11, CMA1, ANXA2, ITGB2, PDCD1LG2, STAT3, FOXO3, CXCL10, XCL1, C8A, CCL20, PGLYRP3, MST1, MUC1, CSF1R, SERPINB2, SIGLEC5, STAP1, TSC22D3, OAS1, CLEC4E, MSR1, ITGA5, S100A8, IFI6, MICA, CASP7, GPSM1, THBD, SPON2, RNASE7, FADD, F2RL1, PRG3, CTLA4, OSM, CXCR5, NCF1, SLAMF1, CD9, MAP2K6, CTSH, CXCL9, C4A, JAK2, MAPKAPK2, ANGPT1, IGF1, ANO6, ITGA1, LY96, TRAF1, DAXX, IL1R2, FCN2, PTPN6, CXCL13, CD40LG, TLR5, RGS1, MAVS, CR1L, OPRD1, BCL3, SOCS3, LST1, CISH, TLR1, TLR9, IL1RAP, CD180, CYBB, TNF, CAMP, IL22RA2, AHSG, RAC1, MEFV, BIRC2, MAPK8, ADORA3, CCR1, ADAM8, IK, CEBPE, GRN, NCKAP1L, ITGAM, OAS3, MAPK3, PTGES, IL10RB, PIGR, MAP2K1, TCF4, IL12B, STAT4, PGLYRP1, IRAK1BP1, NLRP1, IL23A, MS4A8, IFNK, CD276, EGR1, ITGAX, OPRM1, FCGR2B, ZBTB16, TNFRSF13B, TRIM38, MPO, CCL27, NFKBIZ, CD4, IFIT3, ITGAV, IL1RN, MBL2, TSC1, PSMD9, NR1H3, TRIM14, LTB4R, BCL10, TNFRSF1A, AXL, IFNW1, LGMN, IFNA21, CCND1, SHARPIN, ELMO1, IL20RA, IL12A, HRH4, CDC42, LGALS3, IL25, IL19, PROC, SELPLG, TICAM2, BDKRB2, CSF2RA, F2RL3, PTGER4, SERPINE1, CCL11, IER3, CXCR6, C8B, TIRAP, HPGDS, IFNA2, NOS1, HSPD1, AQP9, TNFSF9, LTA, PIK3CB, C3, SFTPA1, MUC5B, IL18, RIPK3, SELL, ADAM10, HSF1, CR2, VEGFA, IL13RA1, XIAP, CCR5, LRP1, AOX1, TRAF6, IL18R1, CCL3, DEFA5, HRH3, CLEC1B, PPIA, GJA1, PTPN2, PRKCE, IL2, NOS2, IFNL1, IFNE, MYD88, TAP2, CXCL14, PSMB9, CCL5, PYCARD, C1R, ITCH, CEBPB, CD46, NLRP12, IL27, CXCL11, AICDA, SLPI, PTN, IRF9, IL6, VCAM1, HNF4A, APCS, CASP1, CSF3, HMGB2, IRF7, FPR2, DMBT1, FFAR2, FCGR1A, APOH, TNFAIP6, SOCS1, TNFRSF4, WAS, IL2RG, NGF, LILRB3, IL17F, PRKCA, F2RL2, EDN1, TLR4, NFKB2, MAP3K3, IL2RB, NFATC4, IL9, NFE2L2, FCGR2A, SELE, BTN3A1, TNFRSF9, EPX, CXCR3, HRH1, CLEC4M, FOXP3, ATF4, BCL2, CD27, CNR2, TYROBP, YARS1, MTA1, BPI, LAT, ERAP1, IL36R, ZFPM1, TLR6, VKORC1, CD300LF, IL10RA, ISG15, IL11, MAPK14, PRDM1, C1QBP, STAT2, VEGFC, CSF2, SLC11A1, KITLG, CEACAM6, LEP, SLAMF6, FCAR, MAP3K8, XDH, UBE2N, MAP2K7, CD44, CFLAR, AKT1, SIGIRR, BCL6, C1QB, ERBB2, IL7, TPST1, NOD1, CD22, ABL1, BTN3A2, AVP, SNCA, TNFRSF13C, HCK, CLEC4C, KNG1, C2, PRG2, IL17RA, TGFB1, EIF2AK2, CPB2, SIRT1, CCL7, TNFSF11, MASP2, HSPA1B, CTSL, YBX1, DEFA6, C1QA, KIT, PLA2G2D, BID, CTSB, GC, RELA, LGALS4, APOA1, SSX7, PLEC, CD8A, JUN, ITGB1, LILRB4, F11R, PRKRA, CCL2, IFNGR1, GZMM, C1QC, PTEN, NFATC3, JAM3, F2R, TNFRSF14, CCL26, CD69, PADI4, HLA-DQB1, IFNL3, IFITM3, VIPR1, MAFB, BTN3A3, C5AR1, C7, TNFSF10, ZBP1, ELF4, TLR10, RPS19, CD74, CD53, ADAR, RORA, LCN2, KDR, MAP3K7, IL4, LYN, HLA-A, AGER, PELI1, IKBKG, BCL2A1, IRF2, IFNA17, UBD

Column: 13059_2016_995_MOESM4_ESM.xlsx-Sheet1-Upstream_Regulator
Genes (1221): PLSCR1, IL36A, TGFA, EGFR, CD28, IL37, VTCN1, FH, MSH2, FGF2, FHL2, IRAK4, APP, CDKN1B, ACVRL1, ACKR3, MAZ, ADAM15, APOA4, KHDRBS1, SDC2, MEMO1, TET2, IL36B, MYD88, IL4R, SPHK1, CBX5, CEL, NFKB1, CFTR, SP2, MAP4K4, CX3CL1, RALGDS, TIMP1, CCR6, MAP2K6, MAPK7, PGR, TRIM24, TAC1, EPHX2, NR4A1, IL19, ALOX15, HAS2, ITGA6, MCL1, IGFBP5, FOXA2, PDE4B, TNFSF14, HDAC1, TLR5, PTGER1, ADCY2, BRD2, TLR9, GPS2, ANGPT2, TEX11, EHF, LEP, ETV5, CD200, DDX5, PHLDA1, PLAU, ADRA2B, SULT1E1, VDR, RB1CC1, KIT, NOD2, PRDX4, ODC1, SMARCB1, TRIM8, IL36G, DNAJB4, CDH16, F2, HIF3A, MAFK, SALL4, ANPEP, EIF2S1, ETS1, SLC9A3, PTPN2, TNFAIP3, INSIG1, IFNA7, CXCL3, RHOJ, XPO1, AGT, SULF1, IFNK, OTUD7B, MFGE8, MAP2K5, USP7, ZIC2, POMC, CAMK2N2, CCAR1, IL12RB1, STING1, CTR9, LGALS12, BCL2, CXCR4, FABP1, IFNA8, MYOC, BGN, IFNA16, NOX5, ILKAP, STAT1, IL6R, NR3C1, SRRM1, S100P, RARB, LEPR, POLDIP3, GAB1, FECH, KITLG, CDC42, RBM14, PTGER4, LRRC8C, PTH1R, RIGI, FN1, CETP, BRD4, KCNIP3, EPCAM, GPC3, EBI3, ZBTB33, COL18A1, IL33, MAPKAP1, MAML1, TRAF3IP2, DEPTOR, SKP2, FCER1G, CDH11, HSF1, NEU3, GPI, HOXD10, CREB3L1, KL, ANGPT1, F10, NR1H2, TERT, CEBPD, FEV, CCL19, DBI, IKZF3, PON1, ESR2, REN, RACK1, FYN, SMAD3, RNF31, IL7, MSLN, ADAM8, HP, HBP1, GATA2, COLEC12, WDTC1, MAPK8IP1, RAP1GAP, DDX3X, NGF, BCL10, PMS2, EEF1A2, CCL2, AHR, WNT7A, CREBBP, VSIR, EIF4EBP1, S1PR1, PLIN5, AIMP1, CCL5, MAP2K3, ETS2, IKBKB, ELANE, TLR7, AKT1, EN1, PROC, NOX4, WNT5A, LIN28A, EGFL7, KLF8, HNF1B, CRH, SREBF1, OSCAR, SH2B3, RET, CCN5, AZGP1, SOX17, ATP8A2, KDM2B, FBXO4, BTK, TSC2, IL1RAP, LILRB4, RBM3, OBP2B, WNT10B, EWSR1, RNASEH2B, KLF9, FBXO42, MUC5AC, SGMS1, NOTCH1, AR, HRAS, APOE, CYP2J2, C1QBP, FANCC, NFIC, SNW1, IFIH1, ECSIT, PSAP, CDKN1C, FGFR4, UBE2I, TLR4, IL11, BAG1, MAP2K4, PPT1, PIK3R2, CRKL, FOXO1, MSR1, FABP2, PRKCD, GLIS2, MSX2, TNFRSF1A, ERG, TRPC1, TEAD2, TRIM67, AHNAK, SIX3, EIF4B, BTRC, IL1A, FABP4, CDK5, CDKL2, JUN, MED15, DPH1, GHRHR, EGF, TRIM21, NFE2L2, PMM2, BCL3, RND3, TP63, NF2, IRF2, ADAMTS12, EDN3, NR2E1, APC, TRIM13, GAST, AKAP12, PARK7, GFPT1, LECT2, S100A9, HIF1A, TF, HDAC3, UGCG, NGFR, CSF3, CCND1, NFATC2, CNR2, UBA1, TSC22D3, PRKCA, ESR1, PTGES, SPRY1, STAT3, PRKCZ, HBB, TRADD, GPC1, MAP3K1, ASCL2, BCLAF1, CYP2C9, KDM5B, ADAM12, IFNLR1, ARHGDIG, CDK5R1, SERPINB2, ACKR2, CCNE1, BCOR, LPA, AGER, TICAM2, FSHB, VIP, URGCP, NRF1, ROR2, DUSP14, NAB2, CTNNB1, RPRD1B, PXN, ORMDL3, TREX1, STAT2, ACTL6A, NCF1, NR0B2, IRF7, SMARCD3, FBXW7, RHOA, CHRNA7, FOS, CREB3L2, HOXA11, CSF2, CDC73, MMP3, NFATC1, CEBPE, TRIM38, VHL, MC3R, PSMD14, ADGRF5, HSPB2, ZC3HAV1, IL17F, TREM1, NEK7, MTA3, IL17D, NLRX1, CCDC80, AGTRAP, IFNA4, TRIM63, ARF1, CYP27B1, SNAP91, ZBTB17, KCNK2, ZMIZ2, VEGFD, HSP90B1, CD40LG, APOB, PRDX2, THRB, GFI1, ADIPOR2, S100A12, SOX6, ITIH1, GAPDH, NCK1, CXCL12, PDE4D, KLK5, FBN1, NCOR1, CDC25B, CCL15, PAX3, KRAS, RBM5, MST1, NR1I2, GNA15, MLST8, YWHAQ, LCN2, CISH, PDGFB, TCIRG1, IFNA14, MID2, PDE3A, PARP9, RXRA, TRIM66, ATE1, FOXO3, IL26, WFDC1, CSF3R, IGF2BP3, IFNL3, HMGB1, JAK2, SYVN1, FGR, DPP4, IRF5, GPR4, ANG, CAV1, PPP2R5C, PLAAT4, PPARD, MIF, P2RX7, GTPBP4, HTR2C, UCN, MAPK9, CLDN2, YBX3, FRS2, BCL6, RIPK2, PRL, BRIP1, TFF2, PIK3R1, DOCK8, DAB2, TFAP2A, SLN, SP4, LIPC, GPX1, WNT5B, LYL1, MKNK1, CCNDBP1, PITX1, PLD2, POR, TAB1, GSTP1, PRF1, CD40, KLF4, H2AZ1, FGF1, TWIST2, IFNL2, PAF1, DYRK1A, KDM5A, BMP6, NOXA1, TRPC6, NFATC4, IRF6, OSM, FZD5, ITGA4, PTH, CYP19A1, ERBB4, IRS2, FOSB, PTPN6, AHCY, NPC2, SMARCA4, SOCS3, NCOA2, SCARA5, MOGAT1, ID1, PPIG, MED1, VEGFA, ABCA1, CNOT7, SOCS1, GPER1, CSF1, HEXIM1, MEDAG, DKK1, CCL3, PTEN, SENP6, FOXA1, ASAH1, HERC5, HMGA1, LCAT, CIDEC, ISG15, CDK8, TRIM5, ACACA, EGR1, AGTR1, PTPRU, JARID2, PTCH1, MOG, WNT4, PRKCG, UBTF, RBPJ, WT1, IRF4, MAT2A, HSPB8, IQGAP1, VENTX, PLA2G4A, CLOCK, MED14, NSD3, DRAP1, BAK1, CFH, RNASEL, TRAF5, SMURF1, RETSAT, PKM, CAPNS1, PML, MAPK11, NDUFAF3, SERPINF1, IRF1, SOCS2, IFNB1, GUCY2C, SPRY4, JMJD6, TRAF3, ARF6, IL17A, NLRP12, LGALS3, SFRP4, NR2C2, TIRAP, IL22, PPARA, LIMA1, DACT3, MED13, IFNG, DYRK1B, TXK, ABCA4, CFLAR, NASP, NHERF1, POU2F1, CARM1, FLT1, IFNAR1, MLH1, AKR1B1, NFKBIA, FLOT1, IL15, IKBKE, BTG2, ITGA3, C9, FUS, SOD2, MRTFA, SOD1, MMP2, WAC, TRIM36, ORM1, RBBP8, NOXO1, NCOA1, CD70, HNF4A, CLEC7A, APOA1, RNF216, CCL3L3, CD14, PLCG2, PSMD10, NME3, PPARG, EIF2AK2, PARP2, PIK3CA, RETN, ITGA5, IL12B, RRAD, MAOA, PIK3CG, RPSA, RPLP0, FGB, AKIRIN2, NRAS, CD38, CXCL2, MAP2K1, ROCK1, RACGAP1, RFC1, KAT2A, TNFSF12, NFKBIE, CTNNAL1, CSF1R, MAP2K7, SERTAD1, NOP58, EDN1, MYBPC3, CCL11, NXF1, NR1H4, KDM3A, GFAP, LDLR, GJA1, AP2M1, NR1H3, IGF2BP1, RAC1, CX3CR1, ERBB3, PRKCI, SERPINA1, HSPB6, PLK2, TGFBR1, CTSG, BMPER, ACVR1C, FGF9, PF4, E2F8, FCGR1A, CRYAB, MED6, CCL7, DLK1, PTGFR, PAPPA, IFNA5, AXIN1, IFNA2, NHERF2, MAPK10, ENPP2, STAT4, JAG1, FZD9, STAT5B, DGKE, GNMT, MDK, PSEN1, MIA, RBP1, STRA6, TGM2, DICER1, CEBPA, PRKCQ, NDUFA13, F3, DNM2, CCN4, S100A8, CDH1, C7, SP100, CYBB, CCK, YWHAZ, SPRY2, SPP1, SELENOS, NDN, FGF3, RNASE2, CD163, SLPI, FZR1, AHI1, ID2, ACKR1, TNF, MAPK12, MAPK3, ARHGEF2, TSPO, IL4, TXN, CEBPB, IKBKG, TGFB1, CDK20, PLAGL1, MGAT3, ADM, MAPK1, RNGTT, IFNL1, MMP9, BIRC3, BMP4, BMP2, COL4A3, TNFSF9, BACH1, PCOLCE2, LY6E, SRA1, CD9, FDFT1, TLR3, PTTG1IP, KLHL2, WNT7B, CTSB, JUNB, WNT1, FKBP4, SULF2, KRT5, CNR1, ATF1, IFNA10, GDF15, TAF4, FGFR2, TRIM58, MYADM, ABCC1, XIAP, PTTG1, XBP1, RAF1, ARHGEF1, CHUK, TLR2, PTBP1, FADD, PDX1, TCF7L1, SUB1, CYP1B1, SHH, DAXX, EIF2B1, TMEM8B, ETV1, BCAR1, TRIM25, TRIM50, RBCK1, E2F1, ARAF, LY86, PNPLA8, CGAS, PTPRC, CBFB, GRP, CREB5, PLAC1, MKNK2, PRKAR1A, GLI2, KEAP1, PDLIM2, SYK, TNFRSF17, FCGR2B, CD2, PPP1R1B, STIM1, FAS, LEFTY2, P2RY4, ALDH1A1, CTLA4, MST1R, MSRA, DDX4, SOCS7, CCNT1, AGPAT2, TFPI, AFP, ZIC1, SCARA3, SNIP1, PSMD4, STAT5A, ACOT13, ZNF384, IL1R1, SLC27A4, EIF4H, IFIT1, HNRNPA1, CCL1, CCN6, FOXM1, SRSF2, SFTPD, PAK1, IDH2, C1QL4, PLA2G6, SMAD4, SRPK1, MAPK14, HTATIP2, ZBP1, CXCR2, JAK1, CYP2E1, BCL2L11, S1PR3, GRN, MALT1, HGF, DCAF1, TFPI2, IRF8, JAG2, SRC, IL20RA, ITGBL1, TRIM9, PRKD2, LPL, TNFSF10, IFNA17, GTF2I, PCDH11Y, CCND3, IFI16, EYA4, C5, SAA1, BDKRB2, RELA, PER1, NQO2, TNFRSF6B, CTNNBIP1, EIF4E, NRG1, LIF, TRPV4, ADIPOQ, BCO1, PLA2G2A, NR5A2, BRAF, PER2, TSLP, MAT2B, FOSL1, BRCA1, TBXT, HOXB13, SIRT1, THPO, IL3, ECT2, PRKG1, ISX, NCOA3, ITGB4, AIF1, PLK4, REL, MAFG, ACOT11, PDZK1, RNF187, TP53, CASP8, ARL5B, FGFR1, TGFBR2, F2R, DRD5, SMPD2, MAP3K5, ATAD2, STX2, PRKD1, BMP7, PLAUR, SLC27A1, BAD, FGFR3, IL27RA, PECAM1, CYP3A4, SMARCA2, IL17RA, SDHA, CSNK2B, TNFRSF10A, GPR132, DNASE2, SATB1, TAS1R3, PRNP, MTOR, DYSF, IL12A, LGR4, CTDNEP1, ZC3H14, VIPR1, ARHGAP21, LEF1, MAPK8, BCAR3, CHRM3, IHH, CINP, RNASE1, TNFRSF12A, LPIN1, PARP1, TNK1, GPAT3, EDNRA, AREG, RNF40, IL1RN, HLA-B, MAP3K7, SAMSN1, IRS1, ATF2, DHX9, KMT2D, PTGS2, KRT10, LTB4R2, SPI1, CD44, SMAD7, HDAC7, ZNF521, RALA, MRC1, SNRK, KCNJ12, IL6, BLVRA, IFNA21, TRIM29, NOS2, RGS2, LAMA5, PRKCB, SP1, IQGAP2, IL18, TNFSF11, NODAL, ZNF423, BRD8, MMP8, PDPK1, CDC27, DIRAS3, PPP2R2D, DCN, JUND, CCN1, TICAM1, CXCL8, BMPR1B, DSP, USP18, PES1, RICTOR, PIAS2, NBEAL2, IL27, MTPN, MMP1, BPI, MET, HSPG2, B3GNT2, DAZ2, SETD7, PRMT5, MAVS, SMYD5, ICAM3, RDH8, VAV1, FABP5, SNAI1, DUSP1, IL1B, CREB1, TNFRSF18, ITK, THBS4, ITGA1, LIPE, TOB2, TXNIP, LBP, THRAP3, CCN2, NCOR2, SASH1, SAMHD1, NF1, BSCL2, CXCL1, IFNGR1, CCND2, IL2, NEK6, EIF2AK4, STAT6, SP3, DDX17, CCL21, ARRB1, NPPA, TNFRSF4, P2RY2, PLP2, UTS2R, NFIX, PTPN22, SOCS6, NLN, ESRP1, GABPA, SCP2, FGF7, HSPB3, ZBTB16, COL1A1, ERBB2, PNN, NLRP3, MCF2L, WNT3A, TEAD1, IL21, RAB27A, ZFHX3, IGFBP7, AEBP1, ITGB1, CXCR1, PRKCH, SLC52A1, HRH3, CFL1, HSPD1, TRIM32, TLCD3A, STK3, TMBIM6, PDGFC, VCAM1, GLRX, EBF1, HOXB5, INS, GHRH, CALCOCO1, TRIM37, THRA, VCAN, IL32, TBK1, FAAH, IRF3, IL36R, IRF9, DAPK3, TNFAIP2, HMOX1, CDH5, ING4, SAV1, ACACB, INSR, YES1, PPP1R15A, SRPK2, IFNE, SERPINB7, EZH2, RUVBL2, U2AF2, MVP, ZC3H12A, NAMPT, CD27, EP300, RPS6KB2, NLRP2, FBXO31, XDH, OCLN, RCAN1, RAC3, MAP3K14, MYC, GADD45A, ZEB2, MCF2, RPS6KB1, ADORA2A, CXCR3, PTOV1, ROCK2, EIF3A, SF1, TRIB3, CDH13, CAMP, ELK3, IFNW1, DNAH8, PIWIL2, UBA7, TMSB4X, EPAS1, MSGN1, ALOX5, ERN2, APOA2, PTPN11, PLAT, APBB1, PDZK1IP1, IL10, KLF5, IFNA6, ID3, MDM2, FBXL17, GPBAR1, PRKAR2B, FGF19, EIF4G2, CDH2, SENP1, MAPKAPK2, IL10RB, IFNAR2, S1PR2, TBXA2R, CXCL10, HLX, IL13, OGA, HAS1, ATF4, PTPRF, TAF1, IGF1, PLA2G2F
